Paper: PMC10684806
Source: Rummagene, which extracts columns of genes from supplementary tables. Genes are given as human symbols even where the study used another organism, and not in the table's order.

Column: mmc3.xlsx-Additional_file_3-Table_S2_Genes_that_exhibited_non-additive_mode_of_expression_in_the_pre-hierarchical_follicles_of_crossbred_laying_hens
Genes (265): PXDNL TRPC7 NPR1 HEBP2 COMTD1 COL20A1 NRAP CTSS LRRC32 FABP5 C3 SLC39A12 FHL1 LAMA4 LVRN CEP55 COL8A1 MMP10 CYBB JCHAIN CAMK1G ZP1 SPATA22 SLC9A2 DLEC1 APOH AQP1 NPSR1 INHBA UTS2B RRBP1 SLC10A2 COL6A6 SYNC MMP9 RBM44 GBP7 CCNE2 MMP1 TMEM163 HHIPL2 CD36 MYL9 LIPI F5 NCAM2 CHRNA1 RPL36 PAK6 KERA COLQ DLX5 DLL1 TAFA2 CP TYRP1 CNN1 THBS2 MUC1 CMPK2 MPEG1 MPZ LAD1 SLC12A1 PLCH2 GATM HPX CDKN1C THSD7B PDZK1 MMP13 ATP6V0A4 IRX3 CDHR1 GSTA3 COL4A1 HNMT PLIN1 B2M CSRP1 TF MFAP5 CLIC6 DOLK PLP1 TTLL9 MC2R TPM2 PLTP DRD1 TAGLN PDE6H COL1A1 PI16 HPGDS ELN ITGA7 PPP1R36 FBLN2 TPM1 KCNG4 APOB SIX1 CMBL KIAA0408 KLHDC8B TLL1 MAMDC2 AGTR1 LY86 HMOX1 F2RL1 CD79B SLC28A3 ACTA1 SEC11C FABP4 CAMK2A HNF1B TCF24 LGALS3 CD48 GPR20 PRLHR PITX2 SLC6A6 RNF186 LAPTM5 KRT7 MFNG ARSD CNTN5 ACTG2 IFI6 MGAT4D S100A10 LZTS3 SERPINB2 ENPP2 ADGRV1 COL6A1 AVPR1A NMRAL1 ACKR4 ATP6V0D2 ZP3 SLITRK6 BCAS1 ACE MATN4 DPYSL4 HAPLN1 IL2RG GJA5 SMOC1 RHCG DRP2 GRP TNFSF4 A1CF PRDM1 TUBA1C CAV1 CRP PNMT OASL KCNJ16 MGP COL6A2 PTPRQ PODN P2RX1 ACTN1 SLC6A18 SLC2A2 ACSM3 STC2 NEXN DUOXA2 GADL1 CSRP2 EVX2 FOXG1 FLNA COL8A2 LOX RBP7 SOCS3 MYL6 HOXC10 MSMB RP1 COTL1 ANGPTL2 TNC SIM2 EHBP1L1 FNDC1 COL4A2 FZD6 MZB1 FRRS1 ASPN SATB2 IGLL1 VSIG4 CHADL LINGO1 IL9R MIOX RSAD2 CCN2 COL1A2 PDLIM7 PAX2 LMOD1 IFIT5 MMRN2 CCDC180 PDCD1 TH TRPC4 GJB5 WFDC2 HNF4G CHAD SOD3 GPR183 DDX60 RNF182 WFDC1 DES TMC3 SHROOM1 C1QTNF3 BTLA MBP PPL CLDN19 SULF1 VTN PRR5L PCK1 DBH STC1 MYL4 SPAG16 EVI2A PIF1 FOXI2 CLEC3B PSCA FGF13 SLC34A1 KCTD12 SLC45A2 GP1BA TRIM66 BMPER SPDEF TDRD5 ESR2 RAB3C ADCYAP1R1 NEIL2
